Paper: PMC8902078
Gene lists read by software from the paper's tables and supplementary files (Rummagene). Names were converted to human gene symbols, whatever the organism studied; row order is not kept.

Column: fendo-13-846106.nxml--Genes
Caption: calculated using the 2−ΔΔCT method. The primers used in this experiment are listed in **Table 3**  Primer Sequences of qRT-PCRIL-11ACTA2COL1A1COL1A2FN1GAPDH
Genes (6): ACTA2, COL1A1, FN1, IL11, COL1A2, GAPDH
